Paper: PMC4487197
Gene lists read by software from the paper's tables and supplementary files (Rummagene). Names were converted to human gene symbols, whatever the organism studied; row order is not kept.

Column: 40303_2015_13_MOESM2_ESM.xls-Sheet1-Unnamed_0
Genes (23): ADM, BDNF, CTSD, DMPK, EIF1AY, EIF4E, FMR1, GABRA3, GPX1, GRM8, IL10, JAKMIP1, MBD3, MIF, NLGN4X, NPAS2, NRP2, PLAUR, SCT, SERPINE1, SHANK3, SIGMAR1, TSC2
